Gene lists read by software from the paper's tables and supplementary files (Rummagene). Names were converted to human gene symbols, whatever the organism studied; row order is not kept.

Genes (31): ABCA4 AJUBA ARFGEF3 BDKRB1 BTN3A1 CTDSP1 CYP4F11 DDAH1 DNAJC24 ECT2 EHMT1 EVI5 FBXO9 GALNT3 GCLC GFM1 ITGA2 MARK2 MREG NT5E OSBPL5 OSGEPL1 PIGA PPP2R2D SECTM1 SLC39A14 SMARCB1 SMC1A STK17A TARDBP TSG101
Column: srep03664-s1.pdf-0-BRUNOL6
Caption: Supplementary InformationSupplementary Info File #1

Genes (21): ACTA2 ALCAM ARID5A ASIC1 CNPY3 CYB5R4 GDF15 GPR107 ILF3 LHX2 MYLK NELL2 RAB3D SCAMP1 SEC63 THG1L TMEM184B TPM1 TSPAN5 UBE3A UCK1
Column: srep03664-s1.pdf-2-ATP6AP1
Caption: Supplementary InformationSupplementary Info File #1

Paper: PMC3895905
